Paper: PMC12861095
Source: Rummagene, which extracts columns of genes from supplementary tables. Genes are given as human symbols even where the study used another organism, and not in the table's order.

Column: CAS-117-418-s003.xls-PC-9_VNR_vs_PC-9-Table_S1
Genes (149): IGFBP5, PHLDB2, FBXL13, RPS15A, ITGB8, ADGRE5, CORO1A, KRT5, UPK2, OSBPL3, MX1, MATN2, BRAT1, TCF4, CYP1B1, SERPINE1, PSPH, CTSV, FCGRT, BAMBI, RPS2, S100P, KRT4, ABCG1, DBNL, CD22, KIF1A, MAPRE2, CCBE1, POLR3K, CLDN12, ALDH1L1, AKR1B1, DDX60L, C4BPB, ACKR3, SLC44A4, MCF2L, THBS3, PHETA2, CEACAM6, SARDH, NDUFB10, EMP2, HPDL, ABCC1, AFAP1, KNOP1, CD74, DRC11, TBL2, GPAT2, FLNC, GRB10, MAG, SYNDIG1, PNPLA8, OPTN, METTL9, EMP3, KISS1, TP53I11, CRIP1, CDC42EP1, HCFC1R1, CFH, MAD1L1, THOC6, VILL, MSLN, TMEM186, ANPEP, KRT17, SPANXA2, SLC1A3, SLC7A11, CPVL, TOM1, NUAK2, PLAT, AP5Z1, ELOB, CENPA, DNER, INHBA, SLC2A3, JMJD8, ATP2C2, RMI2, PXDN, TUBA1A, ATP1B1, HCLS1, METTL26, METRN, PLTP, OSMR, ATP5MC1, NSMCE3, WNT5A, MIOS, EPHB4, LPIN1, FGF13, DNAJB6, NME4, SLC31A2, TSPAN1, WDR35, LY6D, HDAC9, MAP1A, GET4, SPANXA1, EPHX3, NEFH, ARHGAP4, TMEM71, COX7B2, NOXO1, TLE4, SLC39A14, AGBL5, PPP1R1C, PARP12, LRRN2, GAS2L3, URGCP, CES1, UBE2I, TSPAN33, PCDH7, FBXO32, MX2, LITAF, FOSL2, PTGIS, SMIM22, SLC37A3, VWA5A, ANLN, SMTN, IFRD1, IRX3, AKR1C2, TRIM29, NFKBIE, SCRN1, CLIP4

Column: CAS-117-418-s002.xls-PC-9_PTX_vs_PC-9-Table_S2
Genes (149): GTPBP10, FST, SPANXA2, SULT1A3, PEG10, GALNT18, SVEP1, EPHX3, GPR143, ZNF415, FLNC, ALDH1L1, DDX60L, PDZD2, MARCHF5, AGR2, GPT2, CLIP1, CEACAM5, PHETA2, STC2, ALDH3A1, CDK14, CD22, ADORA1, TNIK, SHLD2, PGAM5, IFRD1, NFKBIE, RINL, TMEM14C, PSAT1, TP53I11, LRRN2, CD74, SPANXA1, MINPP1, C6orf62, TAP1, CTH, METRN, GLUD1, CDH23, TMEM98, FAM43A, ID4, HSPA13, GCC1, NCCRP1, AKR1B10, ALPP, FXYD3, CPNE7, GPAT2, CES1, FBXL13, SLC1A3, FGF19, CDH5, CEACAM6, WAPL, NBN, SULT1A1, STRA6, HLA-DQB1, MX2, HLA-B, SLC26A2, MIOS, KRT17, SLC7A11, IGFBP5, SLC31A2, CMKLR2, CYP2S1, KRT15, MUC16, GNG4, ASNS, TMEM37, ICAM2, DDX51, EZH2, FCGRT, ANKLE2, SLC44A4, PDP1, PPIF, CCBE1, JAG1, FGF13, FOXA2, KLK7, ATP6V0A4, SNCA, STK3, AR, PNPLA8, PPT2, SULT1A4, S100P, ZSCAN18, LOXL2, OSBPL3, PDE2A, RGCC, MAP2K6, TMPRSS4, KIF1A, ZFP28, EFEMP1, KIF11, MOK, ZNF114, PSPH, WNT5A, ARVCF, RPP30, PPP1R1C, AKR1C2, NAMPT, DAGLB, IGFBP7, LPXN, SYNDIG1, CARD9, TNS4, CD33, CPVL, SBDS, INHBA, BLTP3A, LRRC61, SULT1A2, PTEN, FAM50B, DNAJB6, LY6D, PDE6B, DESI1, IGFBP6, PCDH7, GNL1, ZNF618, TUBA1A, SERPINE1, TRIM29, HBEGF
